Gene lists read by software from the paper's tables and supplementary files (Rummagene). Names were converted to human gene symbols, whatever the organism studied; row order is not kept.

Genes (833): TSGA10, IL13RA1, RPS5, LGALS1, MRPL51, EIF5A, LIMK1, RPS7, RPL26, RPL38, TMEM106C, LRIG2, SEPTIN7, RPS6KA5, SNX21, RPL11, TTC23, PPP1R1A, PPRC1, CRABP1, CRAMP1, MORF4L2, RPL4, RBPJ, NFYA, TOMM7, THNSL2, LAMA5, SLC39A13, MT-ND5, CPTP, ACSS3, ZSCAN31, MTA1, STMN1, ALAD, H3-3A, RPL6, ICA1, RPS15, RPS27A, MUS81, MLLT11, RPLP2, MAML3, SCAMP4, ACTA2, HINT1, DDX51, ZNF570, RPL37, ACOX1, PRIM2, PGBD5, SRP9, RNF19A, NPM1, UBL5, CTDSP1, PDIA6, RPL3, PTPN4, RPS17, TMEM256, ABCA3, CRYBG3, PRRG1, SKP1, RSPH3, TUBA1B, CKB, TMEM62, RPL31, SERPINB1, PSMA1, C1orf53, SPRY4, SLC16A10, OXNAD1, SEC31A, TSPYL2, CCDC61, ACTB, RPL27, RPL5, TMEM250, SRY, USP36, PXYLP1, AEBP1, RPS3A, ACP6, ADCY2, MT-CO2, DBR1, KCTD20, GHRHR, PAK1, ZSWIM8, RPL15, EIF1AY, UQCRH, MTSS1, RPL18A, PTMA, UFC1, CUL7, PHPT1, RAB39B, MACIR, MYO19, BTN3A1, LRRD1, SENP8, CDK11A, LCAT, SCAP, PPM1F, SLC25A5, CBLL1, SLC25A3, TANGO6, USP53, NDUFA1, VGLL2, MIDEAS, NAV1, GEMIN4, DSC3, TMEM234, NDUFB11, SLC25A42, FAM117A, RPL7A, CCDC159, PGGT1B, BMAL1, RPL30, TMEM214, FBXW8, SDCBP, TSTD2, PRPSAP2, SLC25A21, KLF9, HGSNAT, ATG16L2, AFG2B, SEMA3B, MT-CO1, PDE4D, NUP153, RPL22, MAP1B, UBA52, USP35, FECH, ZNF415, MORN1, DTX2, NKAP, STK16, TBCA, TRNP1, KCNQ1, AASDH, FTH1, TRAPPC13, FN1, PHF8, PYCR3, CCDC9, PUS3, SUPT4H1, RWDD3, AGAP6, GGT7, LRTOMT, EEF1A1, EAPP, UBE2Z, NELFB, GPC6, RPS19, NTS, AAMDC, ZNF322, LARS1, HAUS4, CSRP2, MRPS23, KLHL22, ARHGAP28, TSC22D1, ZNF573, OAZ1, PAXIP1, STOML1, ACBD7, DIS3L, USP2, RACK1, CPQ, RPS27, DIXDC1, COG7, PKD2, LRRC37B, FAU, LRRIQ3, HYPK, SETD3, RPL10A, VPS13D, SHISA4, LRRC23, RPS2, PLXNA3, POFUT4, DCAF12, SH3BP5L, SHQ1, GBF1, SUB1, GAPDH, OXSM, CCDC136, EEF2, RPS12, OAZ2, GOPC, RPL10, VCF2, CA11, COX5B, TSC22D3, FAM81A, LEAP2, ELL, CRTC1, ZBTB45, INPP5B, LYSMD3, CD99L2, CC2D2A, SHH, MLLT6, TFRC, STK26, RTL5, CKS1B, ALAS1, RPL9, PPIA, KCND3, ST6GALNAC5, SH3BP4, STARD4, SGSH, PAQR7, HEMK2, PFN1, NENF, MYPOP, USP32, DCT, YWHAE, WDR35, BDH1, TSGA10IP, DNAJC27, TIMM17B, RFTN2, ZNF274, JUNB, EPCAM, XRCC3, LSM5, ANKRD36, TAF5L, FDPS, SLC2A10, PPARD, PYROXD1, IFITM3, FAM13C, PCBP2, ADAT3, RTRAF, BPNT1, COX6B1, MATCAP2, PLEC, EEFSEC, STON2, RPL39, RHOU, TPR, RPL24, ARHGEF2, MBLAC2, NIPAL3, SBF2, ADIPOR2, TUT1, SAMD15, CHN2, POLR3GL, APOO, RPL23A, FHIT, MT-ND4L, CHRM3, BANF1, ATP5F1E, DAGLB, RPSA, MTF1, CCNI, HOXC10, SCN3B, RPSA2, RPL29, SNRPD2, DSTN, SSH1, LOXL2, BEX3, MKRN1, VEGFB, TMEM14B, CASP9, TECPR1, MYO9B, ZNF226, ARL17A, PPDPF, ST13, VIM, EIF4A2, MARK2, BICRA, CENPS-CORT, POTEE, EGLN1, CALM2, DAZAP2, MYL9, RPS6, NUCKS1, ZBED11, PSMD10, GNB5, ZNF837, CFAP53, RPS15A, PCDHA12, SERF2, PRMT9, HNRNPA2B1, RPL37A, AP4B1, OTUD1, ANKRD10, DESI1, MON2, PEX16, PGRMC1, AGGF1, NDUFS6, GNPTG, MT-ATP6, RPLP0, PGLS, TAF10, SLFN5, COXFA4, ISL1, C3orf70, HDAC11, SLC9A7, ADAM22, RPL18, ADSS1, BOLA1, ICAM3, NAP1L1, CD63, RPL41, UBALD2, ZSCAN9, BTF3L4, PTGES3, ZNF692, GSTP1, GNL3L, PLBD1, TKFC, RPL34, SAP130, SH3PXD2A, WDFY2, CABYR, ATPSCKMT, TMEM31, PXN, OSTF1, HYCC2, COX7A2, RPS28, CUL1, TMSB4X, CAMTA1, RPS24, ZNF552, KCTD21, RPL14, PALM2AKAP2, MDK, LTO1, RPL35A, PANK1, SOX8, CHKB, DCAF4L1, SSR3, TVP23C-CDRT4, ANKZF1, ITGA9, PARP6, C3orf62, VPS8, AFAP1, TPM2, NFAT5, SCN9A, DZANK1, HVCN1, NHSL3, TMSB15B, TSHZ1, CRACR2B, LSM7, CWF19L1, POLG, GCC1, CARS1, RAB40B, RPS20, ENAH, H2BC15, ULK2, LTAP1, RPS18, EPHB3, RPL28, TTPAL, ATP5MC2, ABHD14B, ARL6, PPTC7, PIKFYVE, POLRMT, IFT43, RPS14, TPM1, RPL12, HMGN3, AP3S1, GAS6, PRDX6, FARS2, LARS2, ANAPC16, CAMK1D, DNAJC13, UVRAG, RPS27L, PTMS, TUBA1A, TKT, RPL36, CNBP, HIP1R, RLN2, ZNF610, PLAUR, GALNT3, STAT6, TMC6, GJB3, NPAS1, PCDH17, SMARCD2, BRK1, ALG1, NFRKB, UIMC1, CMTM8, RPS13, HSBP1, SEC61B, RNF217, POLR3A, GPR162, CCNG1, NECAB2, FADS3, RPL32, TSPAN9, NACA2, RPL7, PAPOLA, ATXN2, PABPC1, MFSD8, CKAP4, TRO, DIAPH1, RPL13, SHMT2, ASH1L, TMTC3, NDUFB2, TESMIN, UBR3, DIMT1, B2M, RPS16, POLR3B, HSPB1, RFX2, SNRPE, CIBAR2, FBLL1, SLC7A2, TBCEL, H2AZ2, CCDC112, SHISA7, RPLP1, CEBPZOS, IL17RE, GPM6B, ARHGEF11, METTL9, COLGALT2, HSP90B1, ANP32B, CWF19L2, CENPI, PCBP1, RPL8, PTPN21, KPNA6, LIN7B, PLEKHG2, GPHRA, MRI1, ZC3H3, CDR2L, MRTFA, ZDHHC18, SGSM3, SLC35D1, TRAM1L1, ZNF30, VCPIP1, POLR1B, LMLN, ARHGAP32, TYK2, PPA2, TRMT1, HNRNPC, KIF23, ZNF700, HPS3, APAF1, MDFI, OSBPL8, CIPC, SLC6A9, PRELID1, ZSWIM9, IFI6, ARID5B, CLUH, MED23, PELP1, CFL1, RPS11, UTP14A, RPL19, SMS, DUSP3, RNPC3, SH2B3, TRPM7, RICTOR, KRABD3, ALKBH7, BNIPL, RPS29, APLP1, DEPDC1, NNAT, PDCD5, PALM3, ZNF354C, BRWD3, RPL13A, SOAT1, ELK1, RAN, PDGFD, CPPED1, EDEM1, C1GALT1, RPL35, TMEM64, SYNPO, SCYL3, ZNF282, GFRA2, IMPDH2, ZNF486, TRIM4, KLHL17, IPO4, GUK1, PTRH1, YBX1, ERMAP, LYSMD2, MAST2, ZNF615, CAB39L, MIF, ZBTB21, ELK3, PAFAH2, XPC, PIGG, MAP4, DCLK2, PRDX4, CEP250, ACTG1, PDE6B, CENPQ, COX6A1, SDK1, RPS8, COQ8B, LNPK, NT5M, RCAN1, HMGN4, ADCY6, ZNF579, NDUFA2, SHISAL1, NACA, SAMD1, CLK2, MATCAP1, ECRG4, EIF1AX, ZNF551, ENDOG, CREB5, CADPS2, COQ10A, COX7C, RPS23, MIER2, THBS4, MTHFS, RPL21, GRIK4, HIF3A, GLO1, GIT2, RPS4Y1, DORIP1, VPS37C, TAOK1, CNEP1R1, NUP98, RNF145, ZNF114, TBC1D4, LDLRAD4, ADAMTS15, ZNF800, COA7, DMWD, CNIH2, TMEM47, SULT1C4, TCEAL9, SUMO2, FSTL1, SBNO1, FTL, FAM171B, RPS26, FAM53C, PSMA3, PCNP, SOX12, RPS3, DAPK1, MORC2, RSRC1, METAP2, COX7A2L, PDIK1L, FYRD1, KSR1, SLC10A3, GMDS, RNF166, MT-ND4, FAM228B, RAB14, APOBEC3B, CDH4, ZFP69, MCF2L, GPX1, TOP3B, COX6C, DNAAF3, RPL17, ZKSCAN7, PAIP2B, ALMS1, INTS9, TTC13, PKIB, RPL27A, TXN, FHL1, UQCR10, ELP2, PHACTR3, FASTKD3, SSH2, BCAR1, NSA2, COX4I1, DCUN1D5, IFI16, MGST3, MYL12B, ENTPD7, SLC22A17, ARK2N, ESS2, RPL23, UQCRC1, RABAC1, BBIP1, NXN, EIF1, CCDC102B, ENTPD5, SEC61G, RBM34, PLEKHM3, GNAS, DISP1, ZW10, ZNF384, EDARADD, MAFB, TBC1D22B, RPS9, RABGGTA, TMSB10, CMTM7, MECR, POLR1D, SCML1, DCBLD1, BTBD6, ZC3H10, TTC31, RPS25, SCARA3, LDB1, ARHGAP8, NEK9, TPT1, CAPN10, ITGA7, LAPTM4A, UBE2D3, ATP5MF, LIG3, OGDHL, ZNF25, UQCR11, EEF1B2, HLA-C, WBP1, DEMA1, STX1A, PIM2, MTCH1, RPS4X, ANKMY2, NOP9, TRMT112, ZCCHC14, QTMAN, TRAPPC8, ZNF512B, JTB, CDK5R1, FANCB, TRAPPC2, PLA2G3, SEMA4F, TOR1B, EFHD2, ACER3, NME7, GBE1, ZNF420, SMIM3
Column: 41467_2022_32229_MOESM8_ESM.xlsx-root-gene
Caption: cells across any of the 9 clusters and the root cell population. Among them 8,**5**  Supplementary Dataset 5

Genes (98): PCBP4, TMEM132B, MMP2, TGFBR3, HOXB9, S100B, SLITRK2, COL5A2, MOXD1, GASK1B, PLAC9, ERBB3, MEGF10, PTPRZ1, PLS3, SCRG1, ARPC1B, TNIK, LOXL2, PLEKHA4, CDH6, SAT1, LPAR4, MMP17, CELF2, FTL, GSN, CRABP1, S100A6, SERPINB9, UGT8, RXRG, ITGA4, S100A10, MCAM, PDLIM4, ARHGAP15, TMSB10, PMP22, NRP2, ITM2B, APOE, GAS7, LDHB, GPR17, POSTN, AFAP1L2, UBL3, NGFR, AKAP12, SH3KBP1, LMO4, PLAT, SSR4, GFRA3, MPG, RPL7, PLEKHB1, FIGN, EEF1A1, LAMA4, NPC2, ANXA5, MPZ, PHACTR3, NKAIN4, SOX6, PTN, RTRAF, MEF2C, SFRP1, VIM, MGLL, PLP1, BZW2, L1CAM, SASH1, ANXA2, ARPC1A, TENT5A, HMGA2, SLC35F1, CNPY2, CNP, CMTM5, EDNRB, SPARC, DST, SOX10, LSAMP, LGI4, CD63, CUEDC2, RHOC, FHDC1, ZEB2, PPP1R18, JUN
Column: 41467_2022_32229_MOESM7_ESM.xlsx-marker_genes-Glial_precursors
Caption: populations by the expression patterns of specific marker genes (Supplementary Fig. 2; Supplementary Data **4**)  Supplementary Dataset 4

Genes (99): PPP1R17, GABARAPL2, ONECUT2, MAP1B, GNG3, MAP1LC3A, TUBB2B, CEP15, CCNI, SEZ6L2, TUBB2A, DST, ATP6V0B, CALM2, GABRB3, TLCD3B, GLRX, GAP43, TCEAL7, GPC2, DLL3, SNCG, EBF1, JPT1, NRG1, SCG5, CDC42, KLC1, RBFOX2, EPS8L1, EIF4A2, RBP1, NSG1, CD24, CELF3, TMSB10, SOX11, VAMP2, PCSK1N, CRABP1, CXADR, ATP6V1G2, STMN1, STMN2, STMN4, MAP2, TPD52, PGM2L1, PPP1R1A, ST18, CHGB, NICOL1, UCHL1, DCX, RTN4, AKAP6, ENO2, NCAM1, BEX2, ELAVL4, SEMA6D, CDKN2D, ONECUT3, RAB3A, NEFM, PCBP4, TERF2IP, SYT4, ATP1A3, BEX1, BASP1, SYT11, RTN1, NEFL, RUFY3, CRMP1, TAGLN3, GDAP1L1, GDI1, SNAP25, ATCAY, SCG3, DPYSL3, ELAVL3, SRRM4, SYT1, RGS10, TUBA1A, ELAVL2, ATP6V1G1, INA, ISL1, NREP, MLLT11, APLP1, KIF5C, ATP1B1, PBX1, TTC9B
Column: 41467_2022_32229_MOESM7_ESM.xlsx-marker_genes-Immature_neurons
Caption: populations by the expression patterns of specific marker genes (Supplementary Fig. 2; Supplementary Data **4**)  Supplementary Dataset 4

Genes (97): FOXC1, HHIP, RPS5, RPL30, S100A4, RPL23A, RPL18A, TPT1, CLMP, PDLIM4, DCN, CALD1, RPL12, RPL11, LUM, RPS3, SERF2, RPS16, RPL19, RPL10, COL2A1, RPL26, CD164, RPL29, DDR2, PDGFRA, GYPC, RPL27A, RPL41, GMDS, FRZB, COL1A1, RPS6, BTF3, RUNX1T1, RPS28, BGN, IGFBP7, GPC3, RPS12, PEG10, RARRES2, RPS3A, RPS27A, MEOX2, OLFML3, RPL34, CXCL12, COLEC12, RPL3, EEF1B2, FOXC2, RPS18, TXN, LGALS1, CTHRC1, RPS13, CRTAP, UQCRH, RPLP2, COL3A1, LDHA, GLT8D2, PDGFRB, RPS8, RPL10A, RPL37, RPL32, RPLP1, S100A11, PCOLCE, RPL21, RPL28, CELF2, HAS2, TCF4, RPS14, RPS9, PAX1, RPS23, FOXD1, RPL27, RPL13A, RPLP0, RPS2, RPL37A, RPL7, LRRC17, RPS29, COL6A3, TGFBI, TPM1, COL1A2, RPL14, SHISA2, RPL8, RPL4
Column: 41467_2022_32229_MOESM7_ESM.xlsx-marker_genes-NCSC
Caption: populations by the expression patterns of specific marker genes (Supplementary Fig. 2; Supplementary Data **4**)  Supplementary Dataset 4

Genes (94): ID2, MAP1B, HLA-A, CNTFR, TLE4, NLRP1, SOX2, CD24, KLHL4, NKX6-1, FZD3, OLIG2, PRTG, CD99, DAAM1, NCKAP5, JAM2, FGFBP3, MLEC, SPOCK1, CCND1, TUT4, NKX2-2, ABRACL, PTCH1, PDPN, CKB, UBL3, FAM181A, COX7C, FZD7, SOX3, GADD45G, DPPA4, LRRN1, KIZ, APELA, AK4, CXCR4, PTPRZ1, MAPK10, NKX2-1, CPE, TTYH1, DTX4, RAB33A, NIPSNAP1, IFI16, TMSB4X, ARID5B, SINHCAF, GNG2, CXXC4, IGFBP5, TUBA1A, LIN28A, SOX11, HNRNPA1, THY1, HSP90AB1, SPARCL1, KCNQ2, DIO3, EDNRB, POU3F2, NTRK2, TFDP2, FGF13, NKX2-8, NKX6-2, NPTX2, PHYHIPL, LITAF, MDK, RFX4, IGFBP2, DLK1, RTN3, FABP7, TUBB2B, MYCL, OLIG1, SSUH2, MAGED1, CRABP1, UNG, ISG15, BSG, PTX3, TSHZ2, IGDCC3, MUC12, BTG1, DLL1
Column: 41467_2022_32229_MOESM7_ESM.xlsx-marker_genes-NSC1a
Caption: populations by the expression patterns of specific marker genes (Supplementary Fig. 2; Supplementary Data **4**)  Supplementary Dataset 4

Genes (100): AURKA, CKS1B, PLK1, TACC3, HMMR, CCDC34, TYMS, NMU, BUB1, CDCA3, TOP2A, MZT1, HMGN2, PTTG1, OIP5, CCNA2, CENPF, CENPN, PRC1, ARL6IP1, NUF2, NUSAP1, BIRC5, H2AZ1, DLGAP5, SGO1, DEPDC1B, TUBB4B, SGO2, UBE2T, ARHGAP11A, PSIP1, KIFC1, RTKN2, CKAP5, RAD21, TUBA1B, CDC20, ANP32E, KNL1, MKI67, CDKN3, FANCI, ECT2, MIS18BP1, KIF11, KIF2C, BUB1B, RAD51AP1, GTSE1, LMNB1, NDC80, HSP90AA1, PCLAF, KIF15, KIF22, HMGB2, UBE2C, SPC25, NCAPG, DTYMK, UBE2S, H2AX, CENPA, CDCA8, DAAM1, ASPM, SMC4, TPX2, KNSTRN, MAD2L1, FABP7, PBK, PIMREG, CENPK, KIF4A, KPNA2, DEK, CDK1, CENPW, SMC2, ZWINT, PSRC1, CENPU, LBR, CKAP2L, CCNB2, H4C3, AURKB, RRM2, CCNB1, KIF20B, KIF23, CKS2, RANBP1, CENPE, NUCKS1, CKAP2, HMGB1, CDCA2
Column: 41467_2022_32229_MOESM7_ESM.xlsx-marker_genes-NSC1b
Caption: populations by the expression patterns of specific marker genes (Supplementary Fig. 2; Supplementary Data **4**)  Supplementary Dataset 4

Genes (100): CFAP90, NPC2, MLF1, TCIM, RBP1, CIMAP3, RFX4, MLLT1, KRT18, SHH, CLXN, PLEKHA5, EPHX1, CFC1, CCN2, SERPINF1, ANXA2, CKB, BEX1, RSPH4A, TSC22D1, ALCAM, FTL, RAI14, TFF3, ENKUR, NLRP1, GPM6B, KLHDC8B, PSAP, TPPP3, RALGPS2, NDN, PCDH7, TSC22D3, ELMO1, TSPAN2, SULF2, NREP, IGFBP5, SLIT1, PON2, CMTM8, PLTP, HSBP1, CFAP276, GNAI1, CRIP2, PPP1R14C, RAB20, CYTL1, FOXA2, DYNLT5, CETN2, WFDC1, CMTM7, CCDC80, FOXA1, GRSF1, ENPP2, ITM2C, VIM, SDCBP, CALM1, ARX, SPAG6, TTR, WLS, SLIT2, SELENOP, CFAP126, CITED2, DDC, SOWAHC, TMEM190, TMEM65, SCG5, LDB2, DSC2, CNMD, XBP1, COTL1, RERG, RSPH1, GPBAR1, FAM229B, NTN1, SFRP1, MORN2, NICOL1, ARMC3, FOXJ1, KCNG1, SPATS2L, EFEMP1, IQGAP2, RNASET2, BCAM, KIF9, ITGB8
Column: 41467_2022_32229_MOESM7_ESM.xlsx-marker_genes-NSC2a
Caption: populations by the expression patterns of specific marker genes (Supplementary Fig. 2; Supplementary Data **4**)  Supplementary Dataset 4

Genes (100): ZWINT, SGO2, KIF14, CENPK, CKS1B, PTTG1, CDCA3, CKAP2, GNAI1, CENPU, CENPN, H4C3, KNL1, SPC25, CENPF, CENPW, DTYMK, PIMREG, HMMR, MKI67, KIFC1, SGO1, HMGB1, CCDC80, GTSE1, CCDC34, NCAPG, TMEM106C, CMTM8, TUBB4B, SLIT1, RTKN2, NDC80, HMGN2, KIF2C, CDK1, UBE2S, CDKN3, ARHGAP11A, H2AC20, SYNE2, PLK1, NUCKS1, KIF22, H2AX, HMGB2, KPNA2, NEK2, MIS18BP1, H2AZ1, CCNB1, KIF20B, ECT2, TYMS, CDCA8, TACC3, KIF23, TUBB, CALM1, UBE2C, RAD51AP1, MXD3, DLGAP5, CKS2, TPX2, NUSAP1, H1-2, SMC4, BIRC5, PCLAF, KIF11, KIF4A, KIF15, CENPA, CKAP2L, NUF2, H1-10, CDC20, DEK, TOP2A, BUB1, ASPM, PBK, AURKB, PRC1, MAD2L1, UBE2T, KIF18A, TFF3, DEPDC1B, CMTM7, AURKA, SMC2, CENPE, C12orf75, CCNA2, NTN1, FOXA2, TCIM, SHH
Column: 41467_2022_32229_MOESM7_ESM.xlsx-marker_genes-NSC2b
Caption: populations by the expression patterns of specific marker genes (Supplementary Fig. 2; Supplementary Data **4**)  Supplementary Dataset 4

Genes (98): RPL4, S100A11, SNRPD2, RPS27A, RPS25, RPLP2, RPL23A, NME4, RPL21, BTF3, RPL35A, RPL19, SERF2, GSTP1, LGALS1, UBA52, TPI1, RPL3, FAU, EEF1B2, RPL34, RPL36, RPS29, RPL32, RPL11, RPL15, RPL9, RPS28, RPL10, RPS4X, H2AZ1, RPL29, PTMA, YBX1, RPL10A, RPL18, RPS16, TUBB, RPL27A, RPS9, RPS17, RPS18, PFN1, RPL41, RPS6, TUBA1B, TXN, RPL13A, RPS13, RPL31, RPS8, RPS19, EIF5A, RPS12, RPLP0, SLC25A5, RPS24, RPL8, POLR2L, RPSA, RPL28, RPL26, RPS7, RPL6, RPL5, SLC25A6, RPL23, RPLP1, RPS2, RPL18A, RPS15A, GAPDH, RPL37A, RPS14, RPL14, RPL13, LDHA, RPS3, RPS15, RPL30, RPL24, TUBB4B, ATP5F1E, RPL12, RPL37, RPS5, RPL7A, PPIA, RACK1, RPL27, RPS23, RPS3A, HMGN1, RPL35, UBE2C, RPS27, NPM1, RPL7
Column: 41467_2022_32229_MOESM7_ESM.xlsx-marker_genes-Apop_NCSC
Caption: populations by the expression patterns of specific marker genes (Supplementary Fig. 2; Supplementary Data **4**)  Supplementary Dataset 4

Genes (100): ACTB, ATP5ME, SNRPD2, DYNLL1, RPS15A, RPS3A, YBX1, RPL34, RPS3, RPS25, LDHB, RPS9, RPLP0, RPL28, ACTG1, UQCR10, RPS12, MYL6, RPS27, RPL35A, RPL15, CKB, FABP7, TMSB4X, RACK1, CKS1B, RPS27A, RPS5, RPS29, RPS23, RPL13A, RPL6, RPL31, RPS18, RPS8, RPS14, RPL32, RPS2, RPL29, UBA52, RPLP1, RPL21, RPL36, TUBB, TMA7, RPL35, ENO1, COX7C, RPL27, H2AZ1, PRDX2, FAU, RPL24, CLIC1, RPL38, RPS19, RPL41, TUBA1A, RPS20, ATP5MC2, RPL14, TUBB2B, HNRNPA1, RPS27L, RPS7, TMSB10, CALM2, LSM4, RPL37A, ATP5F1E, RPL23A, HMGA1, JPT1, TUBA1B, GSTP1, CFL1, RPL10A, HMGN2, RPS15, RAN, RPS13, RPL18, RPL13, RPL12, FTH1, RPSA, COXFA4, ANAPC11, PFN1, RPLP2, RPS6, RPL11, RPL37, RPL18A, RPL8, RPL19, ATP5MF, CKS2, GAPDH, NDUFS5
Column: 41467_2022_32229_MOESM7_ESM.xlsx-marker_genes-Apop_NSC
Caption: populations by the expression patterns of specific marker genes (Supplementary Fig. 2; Supplementary Data **4**)  Supplementary Dataset 4

Genes (22): HSP90AB1, TTR, FOXA2, SFRP1, MAPK10, SHH, FZD7, DLL1, DDC, EDNRB, CXCR4, CCND1, PTCH1, GNAI1, XBP1, RERG, MDK, GADD45G, CALM1, ID2, NTRK2, SDCBP
Column: 41467_2022_32229_MOESM7_ESM.xlsx-Signal_processing_NSC-Unnamed_6
Caption: populations by the expression patterns of specific marker genes (Supplementary Fig. 2; Supplementary Data **4**)  Supplementary Dataset 4

Genes (1140): EIF4ENIF1, DPP8, TMEM185B, IFFO1, NRM, GOLGA3, PNPLA4, CEBPZOS, SIAE, PCBD2, ORC5, SYNGR3, RXRB, RBMS3, NOL9, PIM1, UPF2, OCRL, MEF2C, RHOB, SLC6A16, DYRK1B, BAG4, KIFC2, FBLIM1, EXOSC6, NSL1, DDX46, RBL2, ASCL1, BICRA, STYX, FN3K, CFAP276, IDE, CPTP, SLC27A1, MPP3, ID4, RBM19, CPLANE1, SRF, IQCE, FAM124A, LYSET, SOCS6, GOLIM4, SYN1, ZC3H14, ZNF512B, AVIL, RTTN, HPS3, ROBO2, HPS6, SRSF8, SLC45A1, ENTR1, KIAA1671, KCNK10, CBFB, SMC2, TVP23C, GARIN5A, RAB24, NOMO1, TSR1, SPC25, ZNF443, VCX3B, THAP9, GHDC, LGMN, ZSWIM7, PRDM2, GTF2H2C, NUFIP1, TMEM170B, CHST7, TSHZ1, ATPAF2, BEST1, ASB6, MRPS25, OSBPL6, EFHD2, TTPAL, MAGT1, VCF1, DNAJC15, CNOT1, MBTPS1, PMF1-BGLAP, MAP3K10, MYCL, ZSWIM8, RAB5C, ENTREP3, KCNMA1, CCDC181, ANKRD31, BRD1, ATP8A1, ORAI1, PLCG1, TMEM178B, PNPT1, ZBTB41, MLST8, BIN3, SRPRB, RNF19A, HMGCR, WRAP53, RALGAPA2, TPST2, ZBTB37, EPHA4, TMEM70, GLYR1, TMEM158, LRP2, RFC5, DCP2, NPM2, HLA-B, ZNF853, ALG9, ARHGEF4, VPS54, FARP2, AMACR, TBCEL, TPRA1, NMRK1, BIN1, SCN3A, GLT8D2, RAD51C, TRIM56, SMPX, HEXB, TTC4, SMG6, HELQ, PIMREG, MGAT3, RAB20, SERTAD1, FDXR, MUC12, DACH1, SP3, TRIB3, SREK1, PHIP, NPC1, F12, FXN, RBM15B, DOLK, ITPRIPL1, GINS1, SLC2A4RG, SOS2, SNX27, USP3, ZNF570, PDK2, ZSCAN31, LANCL2, MICOS13, LFNG, PBLD, LGI4, GNAQ, ABCD1, CTDP1, USP1, TSSC4, MAP4K3, RBBP5, SLC19A1, VN1R1, INAFM2, RLIM, STK16, NLGN3, ZNF75A, PTPN12, TEX2, EPB41L4A, TPMT, ASB2, TIAL1, KCTD12, PLIN2, RFTN1, MTURN, NAAA, LACTB, ELAVL4, ZNF148, INTS1, TMEM35A, PTPRO, TRMT61A, ZNF599, STT3A, PPP1R14A, AACS, DLK2, ZKSCAN7, TACC1, CLBA1, ZNF197, FAM171A1, FREM2, DMRTA1, FOS, FKBP1C, SIK2, GNE, PKN1, FTSJ3, PITHD1, TLCD5, ZSCAN9, NSMCE1, KLHL34, CPEB3, MOSMO, RAD54B, TRMT2A, VTN, HSD17B1, ANK1, IFT46, FGF2, TSPAN14, SLIT3, ARID2, CCDC34, TXLNA, ARL17B, ZNF17, FAM161B, ZNF112, ALMS1, VPS35L, TLNRD1, ABHD6, THOC5, NUDT6, HEXD, ABCE1, SIPA1L2, DKC1, CFAP68, GLT8D1, BCL2L2, KCNC1, WASHC2A, DMAP1, MRFAP1L1, SLC38A10, DHX38, RGS16, SLC35A1, GIN1, CTDNEP1, TENT5A, GMPPB, ZNF230, PPIL3, CTSL, UBE2Z, C1orf198, GNPTAB, CILP2, C2orf80, NOCT, WDR53, ZNF850, LILRB3, COG3, SLC12A7, ZNF276, MED15, ATRNL1, FMNL3, TBC1D30, GLCCI1, PIP4K2C, ARV1, TNKS, KRI1, MON1A, SRRD, PILRA, TMEM161A, KCNN2, ZNF268, RSPH14, TLCD3A, SYMPK, RAB23, ZNF200, NAB1, TRIM26, FBLL1, FAF2, ZNF583, ADGRB3, ZNF431, FAM234B, SMUG1, KLHL42, HLCS, TMEM190, PIP5K1C, FAM133A, TMEM234, CLN5, ASXL2, ING1, SYT14, CYTL1, POGLUT1, DAG1, FAM53C, CTSB, ZBTB8A, ZSWIM3, ZC3HAV1, PGGT1B, WDR31, NOA1, TOM1, RPTOR, COL6A3, SLC5A3, FEM1B, PKP2, MYLIP, WDR37, LRRC4, GAL3ST3, NUP43, MXI1, ZDHHC1, ZNF749, AGTRAP, ZMYND19, CIB1, MYBL1, COQ7, ZBED4, SLC25A24, CNTNAP3B, FBN1, RBM8A, RECQL4, KLHDC8B, SNX19, AKAP8L, PHRF1, ANKRD16, ZNF426, L2HGDH, CHIC2, AK2, ING4, USP18, DOK1, NIT2, TMEM164, TPRN, H4C4, ALG6, C17orf113, PTPRM, PPFIA3, AREL1, PRRT2, PYGO1, ZNF569, CST1, TMEM8B, FSBP, LIPT2, PRDM4, TRERF1, ZNF624, OXNAD1, TMEM243, AFDN, MYO5A, SLC44A3, C8orf88, TSEN54, RTKN, PDSS1, SPG7, TARDBP, SDK2, TRPM3, ZNF862, GAS2L1, NPIPB2, DIPK2A, ST6GALNAC5, MCM3AP, SBF1, ATG4A, SELENOO, DPF1, ASAH2, PSTK, CTDSPL, PNPLA6, PPM1B, FRMD5, TNIP2, STK39, GAB2, LYRM1, ATP9A, ZNF473, NPTX2, SMAP1, ZNF518B, VMA21, ARHGEF10L, WARS1, DPY19L4, ZNF502, TAF1C, ARL5A, PHGDH, SNX11, SETD7, NGEF, POLR1H, UBR4, MPV17L2, RAP1GAP2, CYTH1, NCOA1, APTX, NECAB1, DOK6, KMT2A, SLC33A2, AGBL4, EHD3, RAD1, FN3KRP, RAB35, ACOT7, LRP10, SOAT1, ECI1, SLC44A5, SYNM, SERGEF, CCNT1, KLHDC4, GUCY1B1, MOCS2, CHMP6, DENND10, THRB, FKRP, H2AX, MARVELD1, TINF2, IFI27L1, EML1, PRH1, ZNF511, PARD3, POLG2, VGLL4, DEPDC5, MAT2A, CETN3, ELF1, PTN, TAF9B, DAP3, NOP9, KLHL9, URB1, MXRA8, CYGB, ITPR2, TTL, GAREM2, SAR1B, ZNF219, INTU, CYRIA, CD36, INO80, PLCE1, PTCD3, GPRASP3, FAM222A, TMEFF2, CAMKMT, TMEM184B, CA14, CCNE1, CTSA, SLCO1A2, MEAK7, PI4K2A, ERO1A, MFSD11, CBX8, WWC2, TDRD3, HDAC11, NMNAT2, UPRT, FAM220A, ZNF234, PIERCE1, TPCN2, NEDD4L, ZNF138, GALNT16, MTMR11, TENM3, ASB3, TBCD, AK7, MAPK14, ZNF786, TIMM23B, PLAGL1, DIS3, UBE2M, CRK, PPOX, MAF, DCP1B, BGLAP, EXOSC9, FOXN3, CAMK2G, ENOX1, SLC3A2, DAP, DENND1A, FABP3, ATAD3B, FAM217B, PRKAB1, LEMD3, SLC71A2, PSMG4, NOL4L, ERGIC1, AARS1, TCAIM, MORC4, RFESD, USP54, RABL6, BCAR1, METTL8, CRYBG3, PACRG, PCYOX1, YJU2B, TAF5L, SLC39A13, ZNF585A, REXO4, FARS2, ZNF839, ARF3, ZNF229, SEPTIN10, SCLY, ROCK2, IFT80, BAHCC1, BTBD8, KRABD3, BRAF, THBS4, ZNF491, DUSP4, APOE, KLHL5, NUBP2, CACNB4, DNAJC25, MOCS3, ZNF169, ME1, CERCAM, DCAF8, AKT1S1, MPI, ATR, HSPA1B, ZC2HC1C, LGALS3BP, MAN2B2, C11orf98, KATNAL1, SNX30, RIIAD1, RAI1, JUN, NEK7, HYAL2, NME7, DHRS11, MTMR12, CCDC150, COG8, MCPH1, SH3GL1, INTS3, PJVK, TMEM132B, SPATC1L, FAM89A, ATP6V0A2, FAM3A, SERPINB9, FXR1, SEC24B, LBH, CES2, ZNF420, GAREM1, NDRG2, BANP, ZNF22, ZCCHC8, HABP4, AHNAK, OLFM2, TEAD3, LARP6, SMG9, CENPX, CLDN12, ZNF346, RAB39A, ETFBKMT, BAIAP2, TRPM7, NEIL1, TMED5, SLX9, SERINC3, NSMCE4A, PLBD2, TAF6L, TMEM107, EMC9, TKTL1, ARL10, DIP2A, TMEM79, IER3IP1, CPA4, H1-0, ZNF594, ITFG2, HAUS8, GALNT18, ZNF573, RNF41, NUP88, MISFA, LPCAT3, IFFO2, CLRN1, BRAP, ALDH4A1, JMJD1C, PYGB, ZW10, BACH2, UNK, COLGALT1, ACVR2A, FGF12, RNASEH1, ZNF841, MED16, ZNF747, GID4, GIT1, AFAP1, CNEP1R1, MANEAL, PDPR, XPO7, DYNLT3, SNCAIP, DESI1, CFAP410, ZBTB43, POLR2M, SLC67A2, AGPAT4, PXDN, FIG4, ADCY6, HCRT, SMARCB1, DDX54, RPUSD2, RAB21, PAWR, PPP1R3F, ZP3, CIMIP2B, SFT2D2, OSBPL3, SAV1, ZXDC, BCAP29, MRPS18A, RFX7, SUCO, PSPN, POLD3, ANKHD1, SIRAL2, NELFA, PRMT3, ZC3H7B, RBM45, MYBBP1A, KAT2B, FRMD4B, PPP2R3B, HRC, ZC3H18, MCEE, SLC35H1, OMA1, TTC14, CNPY3, GPALPP1, SCMH1, TMEM141, CDK12, ZNF273, IFT172, DCHS1, FLVCR1, RRAGC, PARP3, VPS26C, ZNHIT2, UTP20, MRPL49, KCNAB2, ACBD7, NNAT, FBLN2, ACACA, GREB1L, SVIP, GRAMD4, DENND6A, GPR108, PPP2R5B, FNIP2, SIN3A, CDKN2AIP, SYNE1, RAB11FIP1, NCOA7, GRIP1, ABCC1, GPR162, MYLK, QKI, DAB2, PODN, DCPH1, ZBTB38, ZDHHC15, COL4A5, HNRNPUL2, LRP5, GAN, NIFK, AMER2, PCCA, TMEM17, PCDHB7, MGAT1, B4GALT2, ADGRB2, FAIM, ISY1, PPP6R2, ABCB7, XPO6, MBD6, CCDC126, FAM47E, ORAI2, SPAG16, TMEM223, CBFA2T2, GEMIN8, TBC1D19, SLCO6A1, ARFIP1, KLC4, HMGCLL1, PICK1, RAB5IF, TNNC1, NCAPG2, PHACTR3, CCDC8, TNFRSF19, KCTD3, B3GNT5, TMEM63B, CCDC97, RHOG, IQGAP3, SETD5, NEK3, RBMXL1, PDE4DIP, CCER2, F8A1, RND1, C6orf47, WDR74, GNB4, AFG2B, OGG1, TOMM40, ALG14, NTMT1, TRIM9, SLC25A25, MEGF11, UBR7, CDCA3, MON2, SORBS3, PPM1E, RTN2, SPIRE2, TMEM184C, ZNF592, ZNF440, PLAAT1, SLC22A23, POLDIP3, GTF3C3, FAM162B, LRFN5, RRAGD, CBX2, CCNK, ARL4C, DSN1, UTP14C, TIAM2, ZDHHC18, DPF3, NMT2, CPD, COG5, SH3BP5L, TGIF1, ZNF639, PRR12, IPO9, VWA5A, ZNF333, RERG, PLCB1, ABHD17C, MTA2, EXOSC3, TUNAR, CFAP92, CWC22, FEM1C, PBX4, RARA, XRRA1, SPTAN1, TFDP1, ADAT2, IRF2BPL, ZNF691, SUN2, BROX, LSR, HIVEP1, ZNF714, CCNG2, RPS6KA5, GSTA1, ZFP37, CLDND2, ZNF793, NAA50, AUH, CCDC127, PDCD2L, LRR1, COPB1, PRRG2, RNF167, RYK, NOP16, PHLDB1, MIA2, GTSE1, ELOVL2, RAPH1, ZNF688, CDH5, TTYH3, TMEM121B, PRKCG, ANXA4, MRTFB, MIB2, PROSER1, SCAMP3, NUBPL, VPS52, ZFAT, STRIP2, NBL1, AGFG1, RAB30, CDK19, SP1, CHCHD4, NUP133, PARVA, CWC25, SOX1, B3GNT8, HPRT1, HINT3, TAF2, CAPN10, MAFG, BORA, RCC2, NUDT7, NMNAT3, TYW1, RANBP17, ROR1, RNF146, SMG1, SOS1, CRY1, CEP350, ULK3, MTG1, RTL5, RHOT2, SEC24A, ELMOD3, LANCL1, ZNRF1, MFHAS1, TRAPPC8, FOXRED2, MRPL53, VAMP4, CDK11B, ZNF232, CEP120, INTS9, DCUN1D3, FUCA1, LMLN, SETDB2, LHFPL6, UBE3B, ADAMTS9, SERINC5, GNGT1, XKR8, RHBDF1, AMMECR1, WAPL, MATCAP1, KIF11, AKAP8, MTSS1, SUOX, DPM2, ZNF789, ARL1, DDX31, DYNC2I2, CNRIP1, ADARB2, SUGP1, DOC2A, OTUD3, BSCL2, ZBTB39, E4F1, AARSD1, ZBTB46, WIPF3, COMMD5, TXNDC12, RAPGEF4, DGKH, RAB40C, GPHRB, TMEM179B, RALGAPB, ZNF26, MTUS1, CD276, WHR1, WIPI1, OGFOD1, NXT1, CUL2, FAM219B, BCL7A, MTSS2, TMSB4X, PHKG1, WDR89, MIPEP, ADGRV1, ST6GAL2, ABCA7, LSM11, LY6G5C, INPP4A, KHK, SOCS2, PHAF1, C3orf18, ZBED1, SEMA3D, FNBP4, IGF1R, NAIF1, LARP4, SCARB1, SLAIN1, TRIM59, DAPK3, SH3RF1, FAT1, ZDHHC11, ZCCHC18, MSL2, ALDH1L2, EXOSC2, POC1A, PANK2, SMARCD3, TMEM138, PAQR6, ZNF613, ARHGAP28, PTDSS2, ALKBH6, EXO1, RITA1, PRCD, MCMBP, ZNF300, TIMM29, TADA2A, PLEKHB2, TRAPPC14, SPOP, NAA20, WDR73, GSTM2, TP53AIP1, ZBED5, DOHH, PPP2R2A, GRN, ETNK2, TAF3, ALX1, FMNL2, NFKBID, NNT, ARSA, POP4, FAM120A, CPT2, SEPSECS, LRRTM4, HOMER1, WDR83, RAB3IP, SLC30A1, EMP3, ZNF496, DMD, PIGG, PRKX, KIN, ATG16L2, TBC1D4, CREBRF, KCNJ6, RCCD1, OCA2, SYNGAP1, PDE7A, SENP8, PREX2, OCIAD2, CPAP, MYSM1, DNAJC16
Column: 41467_2022_32229_MOESM15_ESM.xlsx-Immature_neurons-gene
Caption: and their Ctrls and, thus, were clustered separately (Fig. 9a; Supplementary Fig. 11 and **12**)  Supplementary Dataset 12

Genes (94): SSR4, ANKRD1, RPL39L, FIS1, PCGF5, LSM2, UBB, BTF3, ANXA1, PLIN2, ISYNA1, ACTG2, MXRA8, DUSP4, MDK, FSCN1, RPL26, TMED9, NUCB2, PRDX4, STARD7, ACTB, PGAP4, TMEM59, IFI16, PLP1, SNCG, ID1, NKAIN4, MYL6, UBE2E3, SMS, HES4, FBLN1, TNNT1, GPAA1, CENPV, FGFBP3, S100A13, TPM1, SLC2A1, FIBP, EAPP, ACSS1, NME3, SMIM10L1, ACTN1, THRAP3, TMSB10, CNN2, H2AJ, BAG1, TUBA1C, CSNK2B, GRIA3, TTYH1, THY1, HMGB3, ADISSP, BCAR1, CLIC1, FABP5, RPS24, MGST1, IMMT, TAGLN, CEP15, TUBB2A, PDLIM2, LY6E, TPM4, PFN1, MYL9, TCEAL7, IL13RA2, SH3BGRL3, AP1S2, RPS11, CD24, CHCHD2, KRTCAP2, TSC22D1, SPATS2L, DDAH2, DCXR, B2M, TMSB4X, VASP, MYH10, HMGN5, ATP5F1C, PHLDA2, SOX4, SFRP2
Column: 41467_2022_32229_MOESM15_ESM.xlsx-Apoptotic_NSCs-gene
Caption: and their Ctrls and, thus, were clustered separately (Fig. 9a; Supplementary Fig. 11 and **12**)  Supplementary Dataset 12

Genes (96): CALU, ZNF292, MT-CO1, CHD7, FZD3, ARID1A, GPM6B, COL4A1, IGFBP5, GOLGB1, MT-ND2, CDK6, PXDN, SON, EIF3A, COL4A2, MT-ND4, VCL, PRTG, SERPINH1, KIF21A, MKI67, BPTF, ATP2B1, ANKRD11, MT-ND3, PCDH19, ZNF638, PDIA3, FGFBP3, PDIA6, PRKDC, SYNE2, MTDH, CANX, ATRX, KTN1, FZD7, PTPRZ1, SCD, SLC39A6, HACD3, GANAB, VCAN, SPARC, SLC2A1, LBR, GLG1, CCDC47, QKI, NR2F1, MT-CO2, ASPM, NES, MT-CO3, MIDN, KHSRP, GOLGA4, MT-ND6, TPR, IGDCC3, PRRC2C, ZNF462, TMX1, FGFR1, PNISR, MT-CYB, LAMC1, CDH2, MT-ND5, PRPF40A, USP9X, CEP350, CKAP4, MAP1B, HSP90B1, ZFP36L1, DICER1, SOX2, MT-ND4L, IGFBP3, MT-ATP6, MARCKS, LRRN1, FLNA, SORBS2, MT-ND1, FAT3, AKAP12, HSPA5, SLC39A10, CENPF, APLP2, POU3F2, ZFHX3, RBM25
Column: 41467_2022_32229_MOESM14_ESM.xlsx-PINK1_ko-NSC1
Caption: sPD clones and their Ctrls and, thus, were clustered separately (Fig. 9a; Supplementary Fig. **11**)  Supplementary Dataset 11

Genes (99): ATP5ME, RPLP0, RPL27A, RACK1, RPL19, SERF2, GAPDH, RPL36, RPL15, RPL23A, RPL35A, RPS14, ATP5MC2, TMSB10, RPL29, YBX1, RPL7, ATP5MF, RPL21, RPL5, RPS27A, MYL6, RPL18, RPS23, RPS20, UBA52, RPS29, RPL32, NACA, ATP5F1E, RPS3A, RPL18A, RPLP2, RPL28, RPS5, SLC25A6, RPS8, SNRPD2, RPL13, CFL1, RPL26, RPL37A, RPL9, TUBB, RPS19, FTH1, RPS7, RPS16, RPS9, RPL12, RPL11, RPL38, RPL10, RPS15, LDHB, RPS24, RPL41, RPL6, TMSB4X, ACTB, TMA7, UBE2C, RPS25, RPLP1, RPL30, RPL24, RPL31, RPL35, RPS6, MARCKSL1, HINT1, RPS17, RPS4X, RPS3, RPS28, GSTP1, FTL, RPS2, RPL3, RPL10A, CALM2, RPL27, RPS27, RPL34, RPL13A, RPS13, NDUFS5, RPL14, RPL7A, RPS18, RPL37, FAU, PPDPF, RPS12, ACTG1, RPS15A, RPL8, PFN1, CKB
Column: 41467_2022_32229_MOESM14_ESM.xlsx-PINK1_ko-Apoptotic_NSCs
Caption: sPD clones and their Ctrls and, thus, were clustered separately (Fig. 9a; Supplementary Fig. **11**)  Supplementary Dataset 11

Genes (98): STMN1, SNN, NRN1, BEX1, BASP1, BEX2, GPC2, DPYSL3, RAB3A, PMEL, APLP1, TUBB2B, DCX, MLLT11, CCNI, ONECUT2, EBF2, SEZ6L2, CRABP1, PCBD1, INAFM1, RTN1, KLHL35, STMN4, NHLH1, ELAVL3, TUBB, CALM2, CCDC112, CDC42, NICOL1, PTMS, ELAVL4, TMTC4, NPDC1, TRIM36, TAGLN3, KIF5C, NCAM1, SCG3, MEIS2, PBX1, TTC3, CRIP2, MARCKSL1, MAPK6, THSD7A, PHF21B, TUBA1A, H3-3B, NRXN1, AP1S2, ATP6V1G1, ANKRD12, GAP43, ENO2, RND3, INA, SRRM4, ELAVL2, MAP2, GNG3, ARL4D, EIF4A2, MAP1B, CRMP1, EBF1, RBP1, NEFM, ST18, DCC, EPB41, GLRX, PHLDA1, STMN2, CDKN2D, C14orf132, CXCR4, TPPP3, DLL3, GALP, NSG1, TPD52, NREP, LEMD1, DST, GDI1, CRABP2, CD24, NEFL, YWHAG, TERF2IP, TUBB2A, EPS8L1, SNCG, PCBP4, ATP1A3, JPT1
Column: 41467_2022_32229_MOESM14_ESM.xlsx-PINK1_ko-Immature_neurons
Caption: sPD clones and their Ctrls and, thus, were clustered separately (Fig. 9a; Supplementary Fig. **11**)  Supplementary Dataset 11

Paper: PMC9380673 (part 2 of 2)
